Paper: PMC4730103 (part 2 of 2)
Gene lists read by software from the paper's tables and supplementary files (Rummagene). Names were converted to human gene symbols, whatever the organism studied; row order is not kept.

Column: SupplementaryTable2-GeneSets.XLSX-Gene_lists-Multiple_Sclerosis
Caption: sources are shown in and the genes comprising each list are in Supplementary Table **2**  Click here for additional data file
Genes (61): AGAP2, AHI1, BACH2, BATF, CARD11, CD226, CD40, CD5, CD58, CD86, CDC37, CLEC16A, CYP24A1, CYP27B1, DDAH1, DKKL1, EVI5, GPR65, HHEX, HLA-DRB1, IL12B, IL22RA2, IL2RA, IL7R, INAVA, IRF5, KIF21B, MAF, MALT1, MANBA, MAP3K14, MAPK1, MERTK, MMEL1, MPV17L2, MYC, NCOA5, NDFIP1, PKIA, PLEK, PTPRK, PVR, RGS1, RGS14, RPS6KB1, SAE1, SH2B3, SLC30A7, SOX8, SP140, STAT3, SYK, TAGAP, TMEM39A, TNFRSF1A, TNFSF14, TTC34, TYK2, ZBTB46, ZFP36L1, ZMIZ1

Column: SupplementaryTable2-GeneSets.XLSX-Gene_lists-Schizophrenia
Caption: sources are shown in and the genes comprising each list are in Supplementary Table **2**  Click here for additional data file
Genes (691): ABCG4, ABHD12, ACCSL, ACKR1, ACO1, ACOT6, ACSL4, ACSL5, ACTA2, ACTL7B, ACTN1, ADAMTS1, ADAMTS10, ADAMTS3, ADAMTS6, ADCY7, ADCYAP1, ADGRE1, ADGRE3, ADGRF4, ADGRL2, AFG2A, AHNAK2, AK9, AKAP9, AKT1, AKTIP, ALAS1, ALCAM, ALDH16A1, ALDH1A1, ALDH1L2, ALDH5A1, ALMS1, ALOX15, ALS2CL, AMZ1, ANAPC5, ANK1, ANK3, ANKRD22, ANKRD50, ANO9, AOX1, AP2A2, AP3D1, APOL5, ARAP1, ARFGEF3, ARHGEF10, ARHGEF11, ARHGEF15, ARHGEF38, ARID1B, ARID2, ARRDC1, ARSL, ASAP1, ASH1L, ASTL, ASXL1, ATG12, ATP2A2, AXL, BACC1, BAIAP2, BCAT1, BCL11B, BCORL1, BDNF, BIRC6, BLTP1, BNIP5, BRINP2, BRPF1, BRSK1, BTNL2, C11orf87, C12orf42, C1orf185, CA10, CA8, CABIN1, CACNA1C, CACNA1I, CACNA1S, CACNB2, CAMK4, CANX, CAPN15, CAPN5, CAPN9, CARD6, CASP4, CBR4, CBX8, CCDC136, CCDC137, CCDC30, CCDC39, CCDC47, CCT8L2, CD14, CD163, CD163L1, CD9, CDCA7, CDCA7L, CDH5, CEACAM18, CELF2, CELSR3, CENATAC, CEP164, CEP290, CERK, CES4A, CFAP65, CHD4, CHMP2A, CHSY1, CIC, CIT, CLCN1, CLEC16A, CLEC3A, CLIC5, CLNS1A, CLPX, CLSPN, CLU, CMPK2, CNKSR2, CNNM3, CNR1, CNTN3, CNTN4, COG7, COL15A1, COL27A1, COL3A1, COL6A2, COMT, COX4I1, CPLX2, CR1L, CRYBG3, CSMD1, CSMD2, CSPG4, CTNNA2, CUL3, CUZD1, CYP26B1, CYTH1, DAB2IP, DAGLB, DCHS2, DCST1, DDHD2, DDX10, DGCR2, DHX8, DICER1, DISC1, DLG1, DLG2, DLL4, DMD, DNAH1, DNAH9, DNAJC6, DNASE1L2, DORIP1, DPEP2, DPM1, DPYD, DRD2, DSCAM, DTNBP1, DUOXA1, DUOXA2, DUSP15, DVL1, EDEM2, EEF2K, EFTUD2, EGFL7, EIF4ENIF1, EIF5, EMC1, EML6, EP300, EPB41, EPB41L1, EPC1, EPC2, EPHA2, EPPK1, EPYC, ERBB2, ERCC4, ERF, ESAM, ESCO2, ESPN, ESR2, EVC2, EVI5L, EXD3, EXTL1, FABP4, FABP7, FADS2, FAM13C, FAM3D, FARSA, FASTKD5, FAT4, FBXL18, FBXL19, FBXO31, FBXO39, FBXO7, FCGBP, FCGR3B, FHIP2A, FHIP2B, FKBPL, FN1, FN3KRP, FOXRED1, FSD1L, FUT9, GABRB3, GAD1, GALNT10, GDPD5, GFOD1, GIT1, GLI2, GLI3, GNAO1, GNB1L, GNB2, GNB5, GPM6A, GPR153, GPRIN3, GRAMD1B, GRIA1, GRIA4, GRID2, GRIN2A, GRIN2B, GRM3, GRM5, GSN, GTF3C2, GTPBP3, GXYLT2, H1-4, H2AC11, H2AZ2, H4C9, HACL2, HAUS6, HAUS8, HCN1, HECTD1, HINT1, HIVEP3, HLA-C, HMGCR, HPS3, HSP90AA1, HSPA1B, HSPA8, HTATSF1, HTR2A, HTR7, HUWE1, IER2, IFNAR2, IFT140, IFT81, IGFL2, IGSF22, IGSF9B, IKBIP, IL36B, IMMP2L, INO80, INPP5A, INSRR, INTS10, INTS6, IQSEC3, IRS1, ITGA6, ITM2B, ITM2C, ITPR1, ITSN1, JARID2, KALRN, KCNH6, KCNQ5, KCNV1, KCTD6, KDM2B, KDM5C, KIF13B, KIF14, KIF18A, KIF1A, KIF2A, KIF6, KLF12, KLHDC1, KLHL17, KLHL20, KMT2C, KPNA1, KRT15, KRT20, KRT25, KRT82, KXD1, LAMA1, LAMA2, LAMA4, LARP7, LCT, LENG1, LHX6, LIAT1, LIMD1, LIPK, LLGL2, LPAR3, LRP1, LRP4, LRRIQ3, LSM3, LUZP1, LUZP2, MACF1, MAD1L1, MAGEC1, MAGT1, MAMDC4, MAML2, MAN2A1, MAPK8, MARK4, MBP, MBTPS1, MED29, MEF2C, METTL14, MIF, MKI67, MMP16, MOBP, MOV10, MPG, MRC2, MTG2, MTOR, MUC17, MUC5B, MUC6, MYADML2, MYBPHL, MYH10, MYH11, MYH7B, MYH9, MYO18A, MYOF, MYOZ2, NALCN, NAP1L2, NBEA, NCAM1, NCKIPSD, NDUFV2, NEB, NFASC, NHERF1, NIPAL3, NIPBL, NLGN4X, NLRC5, NLRP1, NME8, NOS2, NOS3, NPRL2, NR0B2, NR2E3, NR4A2, NRCAM, NRG1, NRIP1, NRXN1, NSD1, NUMA1, NUP210, NUP37, NUP42, NUP54, NVL, NXF3, NYNRIN, OBSCN, OR4C46, P2RY2, PAG1, PAPPA2, PAQR8, PAQR9, PARM1, PAX5, PBX1, PCDH10, PCDHAC2, PCNT, PCNX3, PDCD11, PDE3B, PDE4B, PDE4DIP, PDZD2, PEX1, PHC2, PHF19, PHF23, PHF7, PHLDB1, PI15, PIK3C2B, PIK3CB, PIK3R3, PITPNM1, PJA1, PLA2G12B, PLCH2, PLCL2, PLEKHA6, PLEKHH1, PLXNA1, PMFBP1, PML, PODXL, POGZ, POLL, POM121C, POMT1, PPP1R14D, PRDX6, PRELID3B, PRKCA, PRKCB, PRKD1, PRRC2A, PRRC2C, PRSS38, PRUNE2, PSAP, PSAPL1, PSG2, PSMD2, PSPC1, PTAFR, PTK2B, PTPN3, PTPRF, PTPRG, PTPRJ, PTPRM, PUF60, PYCARD, RAB18, RAD54L2, RANBP6, RARG, RASGRP1, RASSF5, RB1CC1, RECK, RELN, RFX3, RGL2, RGS12, RGS4, RHBDF1, RIF1, RIMS1, RPL5, RPUSD3, RRP1B, RUNDC3B, RYR3, SACK1C, SAFB2, SAMTOR, SAP30BP, SATB2, SAXO6, SBNO1, SCN2A, SCRN1, SDF4, SEC31A, SGSM2, SH3TC2, SHANK1, SHKBP1, SHOX2, SHROOM1, SLC13A1, SLC17A1, SLC19A2, SLC1A2, SLC25A12, SLC26A8, SLC39A8, SLC4A8, SLC5A7, SLC6A17, SLC7A6, SMAD7, SMAP2, SMARCC2, SMTNL1, SNAP25, SNAP91, SND1, SNX19, SOAT1, SON, SORBS2, SPAG9, SPATA22, SPDYC, SPEG, SPIB, SPOUT1, SPTBN5, SQLE, SRCIN1, SSBP3, SSH2, STAC2, STAG1, STAP2, STARD13, STK10, STK38L, STT3B, SULF2, SULT1B1, SYN2, SYNE1, SYNGAP1, SYVN1, SZT2, TAF13, TAF1C, TAF7L, TAF9, TANC1, TANC2, TAS2R3, TBC1D10B, TBC1D14, TBC1D5, TBXA2R, TCF4, TCP11L2, TEKT5, TEP1, TEX15, TFAP2D, TFG, TGM2, TGM6, THBS1, THRAP3, TINF2, TLE1, TLE3, TLK1, TLR3, TLR5, TLR7, TM9SF3, TMEM201, TMEM219, TMEM87B, TMTC1, TNFAIP1, TNIK, TNKS, TNRC18, TNRC6C, TONSL, TOP3B, TP53I13, TPR, TRAK1, TRANK1, TREM2, TRH, TRHR, TRPM1, TRRAP, TSHZ2, TSKS, TSNARE1, TSNAX, TSPEAR, TSPOAP1, TSPYL2, TTC28, TTC4, TTK, TTN, TTPA, TUB, UACA, UBQLN1, UBR5, UFL1, UGT1A3, UNC13A, UNC13C, URB1, URB2, USF3, UTRN, VIRMA, VN1R4, VPS13A, VPS13C, VPS35L, VPS39, WARS1, WDR11, WDR64, WIZ, WRN, XIRP2, XKR6, XKR9, XPO7, XPOT, XPR1, YAE1, YARS1, YTHDC1, YWHAZ, ZBTB40, ZBTB45, ZC3H10, ZC3H6, ZDHHC5, ZEB1, ZFR, ZMYND11, ZNF133, ZNF229, ZNF326, ZNF407, ZNF426, ZNF445, ZNF480, ZNF518B, ZNF530, ZNF532, ZNF536, ZNF551, ZNF565, ZNF607, ZNF721, ZNF77, ZNF804A, ZP4, ZSWIM6

Column: SupplementaryTable2-GeneSets.XLSX-Gene_lists-Epilepsy
Caption: sources are shown in and the genes comprising each list are in Supplementary Table **2**  Click here for additional data file
Genes (841): AAAS, AASS, ABAT, ABCC8, ABCD1, ABCD3, ACADM, ACADS, ACADSB, ACO2, ACOX1, ACSF3, ACTA2, ACTB, ACTG1, ACVR1, ACVRL1, ACY1, ADA2, ADAMTSL2, ADAR, ADGRG1, ADGRV1, ADK, ADNP, ADRA2B, ADSL, AFG3L2, AGA, AHI1, AIFM1, AIMP1, AIPL1, AKT1, AKT2, AKT3, ALDH18A1, ALDH3A2, ALDH4A1, ALDH5A1, ALDH7A1, ALDOB, ALG1, ALG11, ALG13, ALG2, ALG3, ALG6, ALG9, ALMS1, ALPL, AMACR, AMER1, AMPD2, AMT, ANK1, ANK3, ANKH, ANKRD11, ANOS1, AP1S2, AP4E1, APP, AQP2, ARFGEF2, ARG1, ARHGAP31, ARHGEF9, ARID1A, ARID1B, ARL13B, ARNT2, ARSA, ARVCF, ARX, ASAH1, ASCL1, ASL, ASNS, ASPA, ASPM, ASPNAT, ASS1, ASXL1, ATIC, ATM, ATN1, ATP13A2, ATP1A2, ATP1A3, ATP2A2, ATP5F1A, ATP6AP2, ATP6V0A2, ATP7A, ATP8A2, ATR, ATRX, ATXN10, AUH, AVPR2, B3GALNT2, B3GLCT, B4GAT1, B9D1, BCAP31, BCKDHA, BCKDHB, BCKDK, BCL10, BCOR, BCS1L, BDNF, BMP2, BMP4, BOLA3, BRAF, BRAT1, BSCL2, BTD, BUB1, BUB1B, BUB3, CA8, CACNA1A, CACNA1D, CARD9, CASK, CASQ2, CASR, CBS, CC2D2A, CCBE1, CCDC88C, CCM2, CCND2, CCNQ, CD96, CDKL5, CEP164, CEP290, CEP41, CEP57, CHD2, CHD7, CHKB, CHN1, CHRNA2, CHRNA4, CHRNB2, CISD2, CKAP2L, CLDN16, CLEC7A, CLIC2, CLN3, CLN5, CLN6, CLN8, CLPP, CNTN2, CNTNAP2, COA5, COA8, COG4, COG6, COG8, COL18A1, COL4A1, COL4A2, COMT, COQ2, COQ6, COQ8A, COQ9, COX10, COX14, COX15, COX20, COX6B1, COX7B, CPA6, CPS1, CPT1A, CPT2, CRB1, CREBBP, CRH, CRLF1, CRPPA, CRX, CSPP1, CSTB, CTC1, CTLA4, CTSA, CTSD, CTSF, CUL4B, CYP27A1, CYP27B1, D2HGDH, DBH, DBT, DCX, DEPDC5, DGUOK, DHCR24, DHCR7, DHFR, DIS3L2, DLD, DLG3, DNAJC5, DNAJC6, DNASE1L3, DNMT3A, DOCK6, DOLK, DPAGT1, DPM1, DPM2, DPYD, DPYS, DUSP6, DYNC1H1, DYRK1A, EARS2, ECM1, EDN3, EFTUD2, EGF, EHMT1, EIF2AK3, EIF2B1, EIF2B2, EIF2B3, EIF2B4, EIF2B5, ELOVL4, ELP1, EMG1, EMX2, ENG, EOGT, EPG5, EPM2A, ERCC1, ERCC2, ERCC5, ERCC6, ERCC8, ERLIN2, ERMARD, ESCO2, ETHE1, EXOSC3, EXOSC8, EZH2, FA2H, FADD, FAM111A, FAR1, FARS2, FASTKD2, FAT4, FBP1, FBXL4, FEZF1, FGF17, FGF23, FGF8, FGFR1, FGFR2, FGFR3, FH, FIG4, FKRP, FKTN, FLNA, FLRT3, FMR1, FOLR1, FOXG1, FOXRED1, FTO, FTSJ1, FUCA1, FXYD2, GAA, GABRA1, GABRB3, GABRG2, GAD1, GALC, GAMT, GATA3, GATA4, GATA6, GBA1, GCDH, GCH1, GCK, GCM2, GCSH, GDF2, GDF6, GDNF, GFAP, GFM1, GJA1, GJC2, GK, GLA, GLB1, GLDC, GLI2, GLI3, GLRA1, GLRB, GLUD1, GLUL, GLYCTK, GM2A, GMPPA, GMPPB, GNAO1, GNAQ, GNAS, GNE, GNS, GOSR2, GP1BB, GPC3, GPHN, GPSM2, GRIA3, GRIN2A, GRIN2B, GRM1, GRN, GSS, GUCY1A1, GUCY2D, GYS1, GYS2, HADH, HAX1, HCCS, HCN1, HDAC4, HDAC8, HEPACAM, HERC2, HESX1, HEXA, HEXB, HGSNAT, HIRA, HLCS, HMBS, HMGCS2, HPD, HRAS, HS6ST1, HSD17B10, HSD17B4, HSPD1, HYCC1, IDH2, IDS, IER3IP1, IFIH1, IKBKG, IL17F, IL17RA, IL17RD, IL1RAPL1, IMPDH1, INPP5E, INS, INSR, IQCB1, IVD, JAK2, JAM3, KANSL1, KAT6B, KCNA1, KCNH1, KCNJ1, KCNJ10, KCNJ11, KCNJ13, KCNMA1, KCNQ2, KCNQ3, KCNT1, KCTD7, KDM5C, KDM6A, KIF11, KIF2A, KIF4A, KIF5C, KIF7, KIFBP, KISS1R, KLLN, KMT2A, KMT2D, KPTN, KRAS, KRIT1, KRT81, KRT83, KRT86, L1CAM, L2HGDH, LAMA2, LAMB1, LAMC3, LARGE1, LBR, LCA5, LGI1, LHX4, LIAS, LMBRD1, LRAT, LRP2, LRPPRC, LYST, MAGEL2, MAN1B1, MANBA, MBD5, MBTPS2, MC2R, MCCC1, MCPH1, MECP2, MED12, MED17, MEF2C, MEFV, MEGF10, MEIS2, METTL23, MFSD8, MGAT2, MGP, MID2, MKS1, MLC1, MLH1, MLYCD, MMAA, MMACHC, MMADHC, MMUT, MOCS1, MOGS, MPC1, MPDU1, MPDZ, MPL, MRPS22, MSH2, MSH6, MSX2, MTFMT, MTHFR, MTM1, MTO1, MTR, MTRR, MVK, MYH3, MYO5A, NAA10, NADK2, NAGA, NAGLU, NAGS, NALCN, NDE1, NDN, NDP, NDST1, NDUFA1, NDUFA10, NDUFA11, NDUFA12, NDUFA2, NDUFA9, NDUFAF1, NDUFAF2, NDUFAF3, NDUFAF4, NDUFAF5, NDUFAF6, NDUFB3, NDUFB9, NDUFS1, NDUFS2, NDUFS3, NDUFS4, NDUFS6, NDUFS7, NDUFS8, NDUFV1, NDUFV2, NECTIN1, NEU1, NEXMIF, NF1, NFIX, NHLRC1, NIN, NIPA1, NIPBL, NLGN4X, NMNAT1, NOTCH1, NOTCH3, NPC1, NPC2, NPHP1, NRAS, NSD1, NSDHL, NSMF, NSUN2, NTNG1, NUBPL, OCLN, OCRL, OFD1, OPHN1, OTC, OTX2, PAFAH1B1, PAH, PAK3, PANK2, PAX2, PC, PCCA, PCCB, PCDH19, PCK1, PCNT, PDCD10, PDE6D, PDGFB, PDGFRB, PDHA1, PDHX, PDP1, PDSS2, PET100, PEX1, PEX10, PEX11B, PEX12, PEX13, PEX14, PEX16, PEX19, PEX2, PEX26, PEX3, PEX5, PEX6, PEX7, PGAP1, PGAP2, PGAP3, PGK1, PHF6, PHGDH, PHOX2B, PIEZO2, PIGA, PIGL, PIGM, PIGN, PIGO, PIGT, PIGV, PIK3CA, PIK3R2, PLA2G6, PLCB1, PLP1, PMM2, PMS2, PNPO, POLG, POLG2, POMC, POMGNT1, POMGNT2, POMK, POMT1, POMT2, PPT1, PQBP1, PRF1, PRICKLE1, PRICKLE2, PRKDC, PROC, PRODH, PROK2, PROKR2, PROP1, PRPS1, PRRT2, PSAP, PSAT1, PSEN1, PSMB8, PTCH1, PTCH2, PTEN, PTF1A, PTH, PTS, QDPR, RAB18, RAB27A, RAB39B, RAB3GAP1, RAB3GAP2, RAD21, RAI1, RANBP2, RARS2, RBM8A, RBPJ, RD3, RDH12, RECQL4, RET, RFT1, RNASEH2A, RNASEH2B, RNASEH2C, RNASET2, RNF213, ROBO3, ROGDI, RPE65, RPGRIP1, RPGRIP1L, RPIA, RPS6KA3, RRM2B, RTTN, RUBCN, RXYLT1, RYR2, SAMHD1, SATB2, SC5D, SCARB2, SCN1A, SCN1B, SCN2A, SCN8A, SCN9A, SDHA, SDHAF1, SDHB, SDHC, SDHD, SEMA3A, SEPSECS, SERAC1, SERPINI1, SETBP1, SETD2, SGSH, SHANK3, SHH, SIX3, SLC12A1, SLC12A3, SLC12A6, SLC13A5, SLC16A1, SLC17A5, SLC19A2, SLC19A3, SLC1A3, SLC20A2, SLC25A1, SLC25A12, SLC25A15, SLC25A19, SLC25A20, SLC25A22, SLC2A1, SLC33A1, SLC35A2, SLC35A3, SLC35C1, SLC46A1, SLC52A2, SLC52A3, SLC6A19, SLC6A5, SLC6A8, SLC9A6, SMAD4, SMARCA2, SMARCA4, SMARCB1, SMARCE1, SMC1A, SMC3, SMS, SNAP29, SNIP1, SNRPN, SOX10, SOX11, SPATA7, SPG11, SPINK5, SPR, SPRY4, SPTAN1, SRPX2, SSR4, ST3GAL3, ST3GAL5, STAMBP, STAT1, STS, STT3A, STT3B, STX11, STXBP1, SUCLA2, SUCLG1, SUFU, SUMF1, SUOX, SURF1, SYN1, SYNGAP1, SYP, SZT2, TACO1, TACR3, TAT, TBC1D20, TBC1D24, TBCE, TBP, TBX1, TCF4, TCIRG1, TCTN1, TCTN2, TCTN3, TECPR2, TFAP2A, TGDS, THPO, TK2, TMEM138, TMEM165, TMEM216, TMEM231, TMEM237, TMEM67, TMEM70, TMLHE, TP53, TPK1, TPP1, TRAF3IP2, TRAPPC9, TREM2, TREX1, TRNT1, TRPM6, TRPV3, TSC1, TSC2, TSEN2, TSEN54, TSFM, TTR, TUBA1A, TUBA8, TUBB2A, TUBB2B, TUBB3, TUBB4A, TUBG1, TUBGCP6, TULP1, TWIST1, TYROBP, UBA1, UBB, UBE2A, UBE3A, UFD1, UGT1A1, UPB1, UPF3B, UQCC2, VARS2, VDR, VLDLR, VPS13A, VPS13B, VPS53, VRK1, WDR11, WDR45, WDR62, WDR73, WDR81, WFS1, WWOX, XK, XPNPEP3, ZBTB18, ZBTB20, ZC4H2, ZDHHC9, ZEB2, ZNF423, ZSWIM6
